Paper: PMC6754433
Gene lists read by software from the paper's tables and supplementary files (Rummagene). Names were converted to human gene symbols, whatever the organism studied; row order is not kept.

Column: 41598_2019_50250_MOESM1_ESM.docx-1-Unnamed_1
Caption: male subjects. Demographic and clinical profiles of the participants are described in Supplementary Table **S1**  Supplementary information
Genes (28): BAZ2B ABCA4 PSD3 MCF2L C2orf69 IPO5 GAD1 TNKS2 MTIF3 PPP2R2C MTUS2 LSAMP BCL11A LOC728392 DYSF TCERG1L WWC2 RFLNA CNMD TMPRSS7 EBPL MUC4 CDH13 PLEKHA2 SNTG2 NCOR2 MT2A IFRD1
